Gene lists read by software from the paper's tables and supplementary files (Rummagene). Names were converted to human gene symbols, whatever the organism studied; row order is not kept.

Genes (52): ATR, ATRIP, CENPS, CENPX, DCLRE1A, DCLRE1B, DCLRE1C, EME1, ERCC1, ERCC4, ERCC6L2, EXO5, FAAP100, FAAP20, FAAP24, FAN1, FANCA, FANCB, FANCC, FANCD2, FANCE, FANCF, FANCG, FANCI, FANCL, FANCM, MCM8, MCM9, MSH6, MUS81, NUCKS1, POLN, RAD51, RAD51AP1, RAD51D, RFWD3, RNF168, RNF8, RPA1, RPA2, RPA3, RPS27A, SLX1A, SLX4, UBA52, UBB, UBC, UBE2T, USP1, WDR48, XPA, XRCC3
Column: elife-57894-fig4-data1.xlsx-B-GO_0036297_Interstrand_crosslink_repair
Caption: DNA-PK is phosphorylated in response to AZD1775 and preserves CHK1 phosphorylation independent of ATR.(B) Grouping of different DNA repair pathway-associated genes from high-content siRNA screen based on gene ontologies. (C) Viability matrix based on alamarBlue staining to assess synergy between AZD1775 and NU7441 in MDA-MB-231, HCC1143, HCC1954, BT20 and Cal51 cells. (H) MDA-MB-231 cells were treated with the indicated drugs for 24 or 48 hr and phosphorylation of DNA-PK (pT2609) analysed by high-content immunofluorescence microscopy. The proportions of pT2609-DNAPK-labelled cells are shown

Genes (65): ABRAXAS1, ACTR2, ATM, ATP23, AUNIP, BABAM1, BABAM2, BLM, BRCC3, DCLRE1B, DCLRE1C, DEK, DNTT, DTX3L, ERCC1, ERCC4, H2AX, H3-4, H4C1, HERC2, HMGA2, HSF1, KAT5, KDM4D, LIG4, MAD2L2, MRE11, MRNIP, NBN, NSD2, NSMCE2, NUDT16L1, PARP3, PARP9, PAXIP1, PAXX, PIAS4, POLA1, POLB, POLQ, PRKDC, PRPF19, PSMD14, RAD50, RIF1, RNF168, RNF8, SHLD1, SHLD2, SHLD3, SMC5, SMCHD1, SUMO1, TFIP11, TP53BP1, UBE2V2, UIMC1, USP51, UVRAG, WAS, XRCC1, XRCC4, XRCC5, XRCC6, ZBTB7A
Column: elife-57894-fig4-data1.xlsx-B-GO_0006303_NHEJ

Genes (37): BRCA2, CETN2, ERCC1, ERCC2, ERCC3, ERCC4, ERCC5, ERCC6, ERCC8, FAN1, GTF2H5, LIG4, NTHL1, OGG1, POLA1, POLB, POLD1, POLD3, POLE, POLK, POLL, RAD23A, RAD23B, RAD52, RBBP8, RPA1, RPA2, RPA3, RPA4, SIRT1, SLX4, TP53, USP7, UVSSA, XAB2, XPA, XPC
Column: elife-57894-fig4-data1.xlsx-B-GO_0006289_Nucleotide_excision_repair

Genes (78): ACTR2, AP5S1, AP5Z1, AUNIP, BRCA1, BRCA2, CGAS, CHEK1, ERCC4, EXD2, FBH1, FIGNL1, FUS, GEN1, HELQ, INO80, KDM1A, KDM4D, KLHL15, MAD2L2, MAGEF1, MCM8, MCM9, MMS19, MMS22L, MORF4L1, MRE11, MRNIP, NABP2, NSMCE2, NUCKS1, PALB2, PARP1, PARPBP, POLN, POLQ, PPP4R2, PSMD14, RAD51AP1, RAD51B, RAD51D, RAD54B, RADX, RBBP8, RFWD3, RIF1, RNF138, RPA1, RPA2, RPA3, RTEL1, SAMHD1, SETD2, SFPQ, SFR1, SHLD1, SHLD2, SHLD3, SIRT6, SLX4, SMC5, SMCHD1, SPIDR, SWI5, SWSAP1, TIMELESS, TP53BP1, UBE2N, USP51, WAS, WRAP53, XRCC1, XRCC2, XRCC3, YY1, ZFYVE26, ZNF365, ZSWIM7
Column: elife-57894-fig4-data1.xlsx-B-GO_0000724_HR

Genes (34): ABL1, AXIN2, ERCC1, EXO1, HDAC10, HMGB1, LIG1, MCM9, MLH1, MLH3, MSH2, MSH3, MSH4, MSH5, MSH6, MUTYH, PCNA, PMS1, PMS2, POLD1, POLD2, POLD3, POLD4, PRKCG, RNASEH2A, RPA1, RPA2, RPA3, RPA4, SETD2, TDG, TP73, TREX1, XPC
Column: elife-57894-fig4-data1.xlsx-B-GO_0006298_Mismatch_repair

Genes (42): APEX1, APEX2, DNA2, ERCC6, FAM168A, FEN1, HMGA1, HMGA2, HUWE1, LIG1, LIG3, MBD4, MPG, MUTYH, NEIL1, NEIL2, NEIL3, NTHL1, OGG1, PARP2, POLB, POLD1, POLE, POLG, POLL, POLQ, PRMT6, RECQL4, RPA1, RPA2, RPA3, RPA4, RPS3, SIRT6, SMUG1, TDG, TP53, UNG, USP47, WRN, XPA, XRCC1
Column: elife-57894-fig4-data1.xlsx-B-GO_0006284_BER

Paper: PMC7338058
